Paper: PMC11096511
Source: Rummagene, which extracts columns of genes from supplementary tables. Genes are given as human symbols even where the study used another organism, and not in the table's order.

Column: DataSheet_1.docx-1-Gene
Genes (9): IL13 MRC1 HMOX1 SOD2 IL5 IL6 NOS2 NOX1 CCL24
